Paper: PMC7304364
Gene lists read by software from the paper's tables and supplementary files (Rummagene). Names were converted to human gene symbols, whatever the organism studied; row order is not kept.

Column: supp_mcs.a005074_Supplemental_Table_3_coverage_file.xlsx-18_10056_20Dec2018_TSOE066_MDL5-Unnamed_7
Caption: Supplemental Material
Genes (12): ABCA3 CSF2RA CSF2RB NKX2-1 PARN RTEL1 SFTPA2 SFTPB SFTPC SFTPD TERT TOLLIP
